Paper: PMC5790522
Source: Rummagene, which extracts columns of genes from supplementary tables. Genes are given as human symbols even where the study used another organism, and not in the table's order.

Column: oncotarget-09-4074.nxml--Gene; oncotarget-09-4074.nxml--ID
Caption: test the statistical enrichment of DEGs in KEGG pathways. We distributed a total of 200**5**  The regulated trend and log2FC of 10 common identified DEGs from TCGA and cell linesRegulatedENSG00000164128ENSG00000225556ENSG00000005513ENSG00000094755ENSG00000146013ENSG00000155093ENSG00000172379ENSG00000143882ENSG00000115290ENSG00000184613
Genes (10): ARNT2, ATP6V1C2, C2CD4D, GABRP, GFRA3, GRB14, NELL2, NPY1R, PTPRN2, SOX8
